Paper: PMC7754056
Source: Rummagene, which extracts columns of genes from supplementary tables. Genes are given as human symbols even where the study used another organism, and not in the table's order.

Column: MSB-16-e9701-s002.xlsx-CF_candidates-Appendix_Dataset_EV1
Caption: that were found significantly downregulated when CFTR was downregulated in healthy lung tissues (Dataset **EV1**)  Dataset EV1  Click here for additional data file
Genes (302): AACS, AADAC, ACOXL, ADAMDEC1, ADGRF1, ADGRV1, AGR2, AGR3, AGTR2, AHCYL2, ANKRD65, AP1M2, AQP3, ARHGAP40, ARHGEF38, ARMC9, ATP13A4, ATP1B1, ATP2C2, ATP6V0D1, AZGP1, B3GNT7, B4GALNT3, BAIAP2L1, BCL2L14, BEX2, BICDL1, BICDL2, BMP3, BTBD9, C10orf95, C16orf89, C2, C3orf52, C4BPA, CA13, CA8, CACNB1, CAMSAP3, CAPG, CAPN12, CAPN8, CBLC, CCNJL, CDCP1, CDH1, CDH15, CDH26, CDKL2, CDS1, CELSR1, CFAP221, CFTR, CHIA, CISH, CKMT1B, CLDN3, CLDN4, CLDN7, CLIC6, CNDP2, CNKSR1, CNR1, COL11A1, CORO2A, CRB3, CRTAC1, CSF2, CTSH, CXCL17, CYB5A, CYP27B1, DDR1, DHCR24, DHODH, DHRS9, DLX3, DMBT1, DMKN, DNAH14, DNAH5, DPP4, DSG2, DUOXA1, EHF, ELAPOR1, ELF3, ELF5, ELFN2, ENOSF1, ENTPD3, EPCAM, EPPK1, EPS8L1, ERBB3, ERBB4, ESRP1, ESRP2, EVPLL, F11, FAAH2, FABP5, FAM181A, FASN, FGFR2, FHIP1A, FLRT3, FNIP2, FOXA1, FOXA2, FREM2, FUT3, FXYD3, GALE, GALNT3, GAREM1, GGCX, GLB1L2, GM2A, GOLT1A, GRB7, GRHL2, GSDMC, GSTO2, GSTP1, HAS3, HHIP, HKDC1, HMGB3, HOMER2, HOOK1, HOXD1, IGSF3, INAVA, IQANK1, IRF6, IRX3, IRX5, IRX6, ITGB6, KCNK1, KCNK5, KDF1, KIF21A, KLB, KLF5, KNDC1, KRT18, KRT8, KRTCAP3, LAD1, LAMB3, LAMP3, LARGE2, LGALS3BP, LOC102724197, LRAT, LRP2, LRP2BP, LRRC36, LSR, MAL2, MAP3K9, MAP7, MARVELD3, MATCAP2, MESP1, MET, MFSD2A, MGST1, MICAL2, MLPH, MMP7, MSLN, MTRR, MUC1, MUC21, MUCL3, NCMAP, NECTIN4, NHSL3, NKX2-1, NOS1AP, NR0B2, NR6A1, OSBPL3, OVOL1, OVOL2, PARM1, PCLO, PCSK2, PDZK1IP1, PHACTR1, PIGR, PKP3, PLA2G1B, PLA2G3, PLA2G4E, PLA2G4F, PLAAT2, PLAGL2, PLCH1, PLEKHA7, PLEKHB1, PNKD, POU2F3, PPP1R14C, PPP1R1B, PPP4R4, PRRG2, PRSS22, PRSS8, PTP4A1, PTPN3, PTRH2, RAB25, RAP1GAP, RASEF, RASGRF1, RBM47, RHPN2, RND1, RNF145, RORC, ROS1, RTN4RL1, S100A14, SACK1E, SACK1H, SCD, SCIN, SCN1A, SCNN1A, SDC4, SDR16C5, SEL1L3, SEZ6L2, SFN, SFTPA1, SFTPA2, SFTPD, SGMS2, SGPP2, SHH, SLC22A3, SLC22A31, SLC26A9, SLC29A2, SLC34A2, SLC44A4, SLC46A2, SLC5A2, SLC5A8, SLC6A14, SLC6A20, SLCO4C1, SLPI, SMIM22, SORCS2, SPACA4, SPDEF, SPINK5, SPINT1, ST14, STK26, STRBP, SUSD4, TBC1D30, TFAP2C, TJP3, TLCD1, TMC4, TMC5, TMEM125, TMEM163, TMEM184A, TMEM243, TMEM41B, TMEM45B, TMEM92, TMPRSS2, TNFSF15, TOX, TOX3, TPD52, TRAF4, TRIM71, TSTD1, TTC39A, TTC6, USP44, VWA2, WFDC2, WIF1, WNT4, WNT7B, WWC1, XBP1, XDH, ZNF165, ZNF750, ZNHIT2

Column: MSB-16-e9701-s002.xlsx-CF_candidates-Unnamed_3
Caption: that were found significantly downregulated when CFTR was downregulated in healthy lung tissues (Dataset **EV1**)  Dataset EV1  Click here for additional data file
Genes (132): AGR2, AGTR2, AHCYL2, AP1M2, AQP3, ARMC9, ATP1B1, ATP2C2, ATP6V0D1, AZGP1, BICDL1, C10orf95, C2, C3orf52, C4BPA, CACNB1, CAPG, CCNJL, CDCP1, CDH1, CDS1, CELSR1, CISH, CLDN3, CLDN4, CLDN7, CNDP2, CNKSR1, CORO2A, CRTAC1, CTSH, CYB5A, DDR1, DHCR24, DHODH, DPP4, DSG2, EHF, ELF3, ENOSF1, EPCAM, EPS8L1, ERBB3, ESRP1, ESRP2, FABP5, FASN, FGFR2, FLRT3, FOXA2, FXYD3, GALE, GALNT3, GGCX, GLB1L2, GM2A, GRB7, GRHL2, GSTP1, HMGB3, HOOK1, IGSF3, IRF6, ITGB6, KCNK5, KLF5, KRT18, KRT8, LAD1, LAMB3, LAMP3, LGALS3BP, LRP2BP, LRRC36, LSR, MAP7, MET, MLPH, MMP7, MSLN, MTRR, MUC1, NKX2-1, OSBPL3, PARM1, PDZK1IP1, PHACTR1, PIGR, PKP3, PLA2G1B, PLAAT2, PLAGL2, PLEKHB1, PRRG2, PRSS22, PRSS8, PTP4A1, PTPN3, RAB25, RAP1GAP, RBM47, RND1, S100A14, SACK1E, SCD, SCIN, SCNN1A, SDC4, SEL1L3, SFN, SFTPA2, SFTPD, SLC29A2, SLC34A2, SLC44A4, SLC6A14, SLPI, SPINT1, ST14, STK26, TJP3, TMC5, TMEM41B, TMPRSS2, TPD52, TRAF4, WFDC2, WIF1, WWC1, XBP1, ZNF165, ZNHIT2

Column: MSB-16-e9701-s002.xlsx-CF_candidates-Unnamed_8
Caption: that were found significantly downregulated when CFTR was downregulated in healthy lung tissues (Dataset **EV1**)  Dataset EV1  Click here for additional data file
Genes (300): ABCC3, ABHD11, ABI1, ACTN4, ACVR1C, AGR2, AIFM3, AMN, AMPD3, ANO7, ANO9, AOC1, AP1M2, APAF1, ARHGAP42, ARL15, ARRDC1, ATP10B, B3GNT3, B4GALNT3, BAIAP2L1, BAIAP2L2, BCL2L15, BEST2, BICDL2, C9orf152, CA12, CA2, CA7, CACNA1D, CALML4, CAMSAP3, CAPN8, CAPN9, CBLC, CCDC134, CCDC88C, CCDC97, CCRL2, CDC42BPG, CDH1, CDHR1, CDHR2, CDHR5, CDX1, CDX2, CEACAM5, CES2, CES3, CFTR, CGN, CHAD, CHP2, CKMT1A, CLCA1, CLDN23, CLDN4, CLDN7, CLRN3, CLSTN1, CNGA1, CNNM2, COL17A1, COXFA4L3, CRYBG2, CTBP2, CYFIP1, CYP2J2, CYTH1, DEPDC4, DEPDC5, DHTKD1, DMXL2, DNAH1, DSG2, DSP, DTX4, E2F2, EHF, ELAPOR1, ELF3, ENPP5, ENTPD5, ENTPD8, EPHA10, EPN3, EPS8L1, EPS8L3, ERN2, ESRP1, ESRP2, ETS2, EXOC3L4, FABP1, FAM110C, FAM167A, FAM3D, FOCAD, FOXA3, FOXL1, FRMD1, FRRS1, FUT3, GABRB2, GAL3ST2, GALK2, GALNT3, GALNT5, GBA1, GCDH, GCNT3, GFM1, GGT6, GIPC2, GIPR, GLB1, GLCE, GMIP, GPA33, GPR160, GPX2, GRAMD1C, GRB7, GTPBP2, H3C10, HEPACAM2, HEXB, HHLA2, HMGCS2, HNF1B, HNF4A, HNRNPL, HOOK1, HOXB9, ICA1, IFNLR1, IGSF9, IHH, IKZF1, IL22RA1, IL2RG, IQANK1, IRF6, ITGA6, ITLN1, ITPR3, JCHAIN, KIF11, KIF12, KIF3B, KLK1, KREMEN1, KRT19, KRT20, KRT24, KRTCAP3, LAD1, LAMB3, LASP1, LCP1, LDHD, LGALS2, LGALS4, LIMK1, LIPH, LRRC19, MACC1, MAL2, MAN2A1, MBNL3, MELK, MISP, MOGAT2, MSH3, MSLN, MTHFD1, MTSS1, MUC13, MUC2, MUC4, MUC5B, MYH14, MYO10, MYO1A, NBEAL1, NEU4, NEURL1, NFYA, NHLRC2, NIPSNAP1, NR1I2, NXPE1, NXPE4, OLFM4, OS9, P2RX4, PAG1, PCK1, PCSK9, PDCD4, PDZK1IP1, PIGR, PKIB, PKP3, PLA2G4F, PLAC8, PLD1, PLEKHH1, PLS1, PNLIPRP2, POLR2A, PPIL2, PPP1R14D, PRC1, PRDM1, PROM1, PRR15, PRR15L, PRSS16, PRSS3, PRSS8, PTK7, PTPRD, PTPRH, QSOX1, RAB25, RAB27B, RAB37, RAPGEFL1, RASSF6, RBBP4, RNF128, RNPEP, RPS6KA6, RUFY4, S100A14, SACK1E, SACK1F, SAMD9, SCAND3, SCNN1A, SCTR, SDC1, SELENOP, SERINC2, SERINC5, SFN, SFXN2, SH2D3A, SH3KBP1, SH3RF2, SLC16A9, SLC27A2, SLC28A3, SLC4A4, SLC51B, SLC6A7, SLC9A2, SMPDL3B, SPDEF, SPG11, SPINK1, SPINT1, SPIRE2, SPTLC2, SRPK1, ST14, ST6GALNAC1, STARD5, STON2, STYK1, SYTL2, TAGAP, TESMIN, TFF3, TJP3, TKFC, TMC4, TMCC3, TMEM125, TMEM171, TMEM176A, TMEM176B, TMPRSS2, TMPRSS4, TOX3, TRPM5, TSPAN1, TSPAN8, UNC93B1, USP43, VDR, VEPH1, VIL1, VSIG2, WDR55, WSCD1, ZBTB7C, ZG16, ZNF700

Column: MSB-16-e9701-s002.xlsx-CF_candidates-Unnamed_10
Caption: that were found significantly downregulated when CFTR was downregulated in healthy lung tissues (Dataset **EV1**)  Dataset EV1  Click here for additional data file
Genes (122): ABCC3, ABHD11, ABI1, ACTN4, AGR2, AP1M2, BAIAP2L2, BEST2, CA12, CA2, CA7, CALML4, CAPN9, CBLC, CCRL2, CDH1, CDHR2, CDHR5, CDX1, CDX2, CEACAM5, CES2, CHAD, CLCA1, CLDN4, CLDN7, CLSTN1, COL17A1, CYFIP1, CYP2J2, CYTH1, DSG2, EHF, ELAPOR1, ELF3, EPS8L1, EPS8L3, ESRP2, ETS2, FABP1, FUT3, GALNT3, GCNT3, GLB1, GPA33, GPX2, GTPBP2, HEXB, HNRNPL, ICA1, IHH, IL22RA1, IL2RG, IRF6, ITGA6, ITPR3, KIF11, KIF3B, KLK1, KRT19, KRT20, LAD1, LAMB3, LASP1, LCP1, LGALS2, LGALS4, MSLN, MUC13, MUC2, MUC4, MUC5B, MYO1A, NFYA, NHLRC2, OLFM4, OS9, P2RX4, PCK1, PDCD4, PDZK1IP1, PIGR, PKP3, PLAC8, PLS1, POLR2A, PPP1R14D, PRC1, PRDM1, PRSS16, PRSS3, PRSS8, PTPRH, QSOX1, RAB25, RAPGEFL1, RBBP4, RNPEP, S100A14, SCNN1A, SDC1, SELENOP, SFN, SLC4A4, SPDEF, SPINK1, SPINT1, SPTLC2, SRPK1, ST14, STYK1, SYTL2, TFF3, TJP3, TKFC, TMEM176A, TMEM176B, TMPRSS2, TSPAN1, TSPAN8, UNC93B1, ZG16

Column: MSB-16-e9701-s001.docx-7-Name
Caption: different thresholds for GENDULF step 1 (See Materials and Methods for details, Appendix Fig **S1**)  Appendix  Click here for additional data file
Genes (8): ACTB, ATP5F1B, B2M, EIF4A2, FBXO38, GAPDH, UBC, YWHAZ

Column: MSB-16-e9701-s004.xlsx-SMA_candidates-Appendix_Dataset_EV3
Caption: mRNA expression levels are low in these tissues (lowest 10% of expression levels, Dataset **EV3**)  Dataset EV3  Click here for additional data file
Genes (446): AAR2, ABL2, ACAP2, ACIN1, ACSL4, ADSS2, AEBP2, AFF4, AGFG1, AHCTF1, ANKHD1, ANKLE2, ANKRA2, ANKRD10, ANKRD12, AP2A2, ARF1, ARFGAP3, ARHGAP5, ARL8B, ARMC1, ARMC10, ARPC4, ATAD2B, ATG12, ATG13, ATG16L1, ATG2B, ATG5, ATL3, ATP6AP2, ATP6V0A1, ATP6V1B2, ATP6V1C1, ATP7A, ATR, AVL9, BLOC1S6, BPNT2, BRIX1, BRWD1, BSDC1, BTF3, BTF3L4, BUB3, BYSL, BZW1, C11orf58, C9orf78, CAND1, CAPZA1, CBFB, CBLB, CCDC6, CCT2, CCT3, CCT4, CCT5, CCT6A, CCT7, CDC123, CDC42SE2, CDC73, CDK13, CDS2, CEP95, CERT1, CLOCK, CLPTM1L, CLTC, CNOT2, COPG1, COPS2, COQ10B, CPNE1, CSNK1A1, CSNK1G3, CWC22, CYLD, CYRIB, DAZAP1, DCAF13, DCTN4, DCTN6, DDX10, DDX24, DDX27, DDX31, DDX50, DDX52, DENND1A, DENND6A, DHRS7, DHX15, DHX29, DHX40, DHX8, DICER1, DKC1, DMXL1, DNAJC3, DNTTIP2, DSTYK, EAPP, ECPAS, EDC4, EHMT1, EIF2B4, EIF2S1, EIF3CL, EIF3I, EIF4A1, ELAVL1, EXOSC8, FAF2, FAM120B, FAM133B, FAR1, FARSA, FARSB, FBXO28, FCHO2, FOXJ3, G3BP1, GABPA, GALC, GAPVD1, GGNBP2, GMEB2, GMPS, GNL2, GOLM2, GOLT1B, GON4L, GPHRA, GSK3A, GTF2B, HACD2, HARS1, HIRA, HMGB1, HNRNPC, HNRNPK, HNRNPR, HNRNPU, HSPA14, ILF2, ING3, INO80D, INPP5F, IP6K1, IQCB1, JOSD1, KDELR1, KDM1A, KDM4C, KHSRP, KIDINS220, KPNA1, LARP1B, LEMD3, LSG1, LSM12, LSM14A, LTN1, MAN1A2, MAP1S, MAP3K2, MAP3K7, MAPK1, MAPK1IP1L, MARCHF6, MARK3, MATR3, MEAF6, MED15, MED23, MED6, MON2, MORC2, MORF4L2, MPHOSPH10, MRPL32, MRPL9, MTMR9, MTPAP, MYNN, NAA20, NAA38, NAT10, NECAP1, NF1, NFE2L2, NIFK, NIPBL, NKRF, NMD3, NOC2L, NOL10, NOL11, NONO, NOP56, NPAT, NR2C2AP, NSMCE4A, NUDCD1, NUFIP2, NUP188, NUP205, NUP50, NUP54, NUP58, ODR4, OLA1, OSBPL8, OTUD5, PA2G4, PAFAH1B2, PAPOLA, PAXBP1, PCNP, PDCD6IP, PDIA3, PDS5A, PDS5B, PEF1, PES1, PHC2, PIBF1, PIKFYVE, PINX1, PITPNB, POGLUT1, POLK, POT1, PPHLN1, PPIA, PPM1D, PPME1, PPP1R7, PPP4R2, PPP4R3A, PPP4R3B, PRCC, PRKAA1, PRKAR1A, PRMT3, PRPF39, PRPF4, PRR3, PSMA3, PSMB1, PSMB2, PSMC6, PSMD11, PSMD12, PSMG1, PSMG2, PSPC1, PTBP2, PTGES3, PUM2, PURB, PUS1, PUS7, PWP1, PWP2, RAB11A, RAB14, RAB18, RAB21, RAB22A, RAB8B, RAE1, RANBP2, RARS2, RBBP7, RBM39, RBPJ, RCOR1, RELCH, RIOK1, RIOK2, RLIM, RMC1, RNF114, RNF138, RNF149, RNF185, RNPS1, RORA, RPF1, RPF2, RPN1, RRN3, RSL24D1, RSPRY1, RSRC1, RSRC2, SACM1L, SAFB, SART3, SCAMP1, SEC16A, SEC31A, SECISBP2, SELENOI, SELENOT, SENP5, SETD5, SF1, SF3A2, SF3B6, SFSWAP, SFT2D1, SGPP1, SHOC2, SHQ1, SLBP, SLC20A1, SLC25A17, SLC25A32, SLC33A1, SLC71A2, SLU7, SMAD4, SMC3, SMC5, SMCHD1, SMG1, SMN1, SMNDC1, SMU1, SNRPB2, SNW1, SNX9, SP1, SP3, SPPL3, SRA1, SREK1, SRP54, SRP68, SRSF11, SRSF3, SS18L1, SSB, SSR1, ST7L, STAM, STAM2, STAT5B, STX5, SUB1, SUPT16H, SURF4, TAF1D, TAF2, TAF7, TAF9, TBC1D15, TBK1, TCEA1, TCERG1, TCF12, TCF20, TENT2, TERF2IP, TFE3, TFG, THADA, THAP5, THUMPD1, TIAL1, TM9SF3, TMED10, TMED2, TMEM135, TMEM181, TMEM248, TMEM33, TMEM43, TMF1, TNKS, TOPBP1, TOR1A, TP53RK, TPD52L2, TRIM27, TRIP12, TRMT11, TRMT5, TSC22D2, TXN, TXNDC12, U2AF1, U2SURP, UBE2D3, UBE2E2, UBE2I, UBE2K, UBE2W, UBE3A, UBR5, UBR7, UHRF2, UIMC1, USP42, USP45, USP9X, USPL1, UTP4, UVRAG, VAMP4, VAPA, VMA21, VMP1, VPS37A, VPS54, WAPL, WDFY1, WDR20, WDR33, WDR45B, WDR70, WDR75, WHAMM, WIZ, XAB2, XPO5, XRCC6, YARS1, YPEL5, YTHDF1, YTHDF2, YWHAZ, YY1, YY1AP1, ZDHHC17, ZFC3H1, ZNF207, ZNF384, ZNF512, ZNF655, ZUP1, ZXDB

Column: MSB-16-e9701-s004.xlsx-SMA_candidates-Unnamed_4
Caption: mRNA expression levels are low in these tissues (lowest 10% of expression levels, Dataset **EV3**)  Dataset EV3  Click here for additional data file
Genes (289): AAR2, ACIN1, ACSL4, ADSS2, AFF4, AGFG1, ANKHD1, ANKRA2, ANKRD10, AP2A2, ARF1, ARFGAP3, ARHGAP5, ARL8B, ARMC1, ARMC10, ARPC4, ATG12, ATG13, ATP6AP2, ATP6V0A1, ATP6V1B2, ATP6V1C1, BLOC1S6, BPNT2, BRIX1, BSDC1, BTF3, BTF3L4, BUB3, BZW1, C11orf58, C9orf78, CAPZA1, CBFB, CCDC6, CCT2, CCT3, CCT4, CCT5, CCT6A, CCT7, CDC123, CDC73, CEP95, CERT1, CLPTM1L, CLTC, COPG1, COPS2, COQ10B, CPNE1, CSNK1A1, CWC22, CYLD, CYRIB, DAZAP1, DCTN4, DCTN6, DDX24, DDX50, DHRS7, DHX15, DHX29, DHX40, DICER1, DKC1, DNTTIP2, EAPP, ECPAS, EDC4, EIF2B4, EIF2S1, EIF3CL, EIF3I, EIF4A1, ELAVL1, EXOSC8, FAF2, FAM120B, FARSA, FARSB, FOXJ3, G3BP1, GGNBP2, GOLT1B, GSK3A, GTF2B, HARS1, HIRA, HMGB1, HNRNPC, HNRNPK, HNRNPR, HNRNPU, ILF2, IP6K1, JOSD1, KDELR1, KDM1A, KHSRP, KIDINS220, KPNA1, LEMD3, LSG1, LSM14A, MAP1S, MAPK1, MAPK1IP1L, MARK3, MATR3, MEAF6, MED15, MORC2, MORF4L2, MPHOSPH10, MRPL32, MRPL9, NAA20, NAT10, NECAP1, NFE2L2, NOC2L, NOL11, NONO, NOP56, NUFIP2, NUP54, ODR4, OLA1, OTUD5, PA2G4, PAFAH1B2, PAPOLA, PAXBP1, PCNP, PDCD6IP, PDIA3, PDS5A, PEF1, PES1, PHC2, PITPNB, PPIA, PPME1, PPP1R7, PPP4R2, PPP4R3A, PPP4R3B, PRCC, PRKAA1, PRKAR1A, PRMT3, PRPF39, PRPF4, PSMA3, PSMB1, PSMB2, PSMC6, PSMD11, PSMD12, PSMG2, PSPC1, PTGES3, PUM2, PURB, PWP1, PWP2, RAB11A, RAB14, RAB18, RAB21, RAE1, RANBP2, RARS2, RBBP7, RBM39, RBPJ, RIOK1, RLIM, RMC1, RNF114, RNF149, RNF185, RNPS1, RPN1, RRN3, RSL24D1, RSPRY1, RSRC2, SAFB, SCAMP1, SEC31A, SECISBP2, SELENOT, SETD5, SF1, SF3A2, SFSWAP, SHOC2, SLBP, SLC20A1, SLC71A2, SLU7, SMC3, SMNDC1, SMU1, SNRPB2, SNW1, SNX9, SP1, SPPL3, SRA1, SREK1, SRP54, SRP68, SRSF11, SRSF3, SS18L1, SSB, STAM, STAT5B, STX5, SUB1, SUPT16H, SURF4, TAF1D, TAF7, TAF9, TBC1D15, TBK1, TCEA1, TCERG1, TCF12, TERF2IP, TFE3, TFG, THUMPD1, TIAL1, TM9SF3, TMED10, TMED2, TMEM248, TMEM43, TMF1, TNKS, TOR1A, TPD52L2, TRIM27, TRIP12, TRMT11, TXN, TXNDC12, U2AF1, U2SURP, UBE2D3, UBE2E2, UBE2I, UBE2K, UBE3A, UBR5, UBR7, UIMC1, USP9X, USPL1, UVRAG, VAPA, VMA21, VMP1, VPS37A, VPS54, WDFY1, WDR45B, WDR75, XAB2, XRCC6, YARS1, YPEL5, YTHDF1, YTHDF2, YWHAZ, YY1, YY1AP1, ZDHHC17, ZFC3H1, ZNF207, ZNF384, ZNF512, ZNF655

Column: MSB-16-e9701-s003.xlsx-CF_modifiers-Appendix_Dataset_EV2
Caption: reported CF genetic modifiers of the lung phenotype we collected from the literature (Dataset **EV2**)  Dataset EV2  Click here for additional data file
Genes (29): ACE, ADRB2, AGTR2, APIP, CXCL8, EDNRA, EHF, GSTM1, GSTP1, IFRD1, IL10, KRT8, MBL2, MUC20, MUC4, NOS1, NOS3, SCNN1A, SERPINA1, SFTPA1, SFTPA2, SFTPB, SFTPC, SFTPD, SLC26A9, SLC6A14, SLC9A3, TGFB1, TNF

Column: MSB-16-e9701-s003.xlsx-CF_modifiers-Unnamed_4
Caption: reported CF genetic modifiers of the lung phenotype we collected from the literature (Dataset **EV2**)  Dataset EV2  Click here for additional data file
Genes (14): ACE, ADIPOR2, CLCA1, FABP1, GSTM1, GSTM3, GSTP1, HFE, MBL2, MSRA, MUC2, SERPINA1, SLC4A4, TNF

Column: MSB-16-e9701-s003.xlsx-CF_modifiers-Unnamed_8
Caption: reported CF genetic modifiers of the lung phenotype we collected from the literature (Dataset **EV2**)  Dataset EV2  Click here for additional data file
Genes (736): ACP4, ACP7, ACTN4, ADM5, AKT1S1, AKT2, ALDH16A1, ALKBH6, ANKRD27, AP2A1, AP2S1, APOC1, APOC2, APOC4, APOE, ARHGAP33, ARHGAP35, ARHGEF1, ASPDH, ATF5, ATP1A3, ATP4A, AURKC, AXL, B3GNT8, B9D2, BAX, BBC3, BCAT2, BCKDHA, BCL2L12, BCL3, BICRA, BLOC1S3, BLVRB, BRSK1, C19orf12, C19orf33, C19orf47, C19orf73, C19orf81, C5AR1, C5AR2, CA11, CABP5, CACNG6, CACNG7, CACNG8, CADM4, CALM3, CAPN12, CAPNS1, CARD8, CBLC, CCDC106, CCDC61, CCDC8, CCDC9, CCDC97, CCNP, CD177, CD22, CD33, CD79A, CDC42EP5, CEACAM1, CEACAM16, CEACAM18, CEACAM19, CEACAM20, CEACAM21, CEACAM3, CEACAM4, CEACAM5, CEACAM6, CEACAM7, CEACAM8, CEBPA, CEBPG, CEP89, CGB1, CGB2, CGB5, CGB7, CGB8, CHMP2A, CHST8, CIC, CKM, CLASRP, CLC, CLDND2, CLEC11A, CLIP3, CLPTM1, CNFN, CNOT3, COQ8B, COX6B1, COX6B2, COX7A1, CPT1C, CRX, CTU1, CXCL17, CYP2A13, CYP2A6, CYP2A7, CYP2B6, CYP2F1, CYP2S1, CYTH2, DACT3, DBP, DEDD2, DHDH, DHX34, DKKL1, DLL3, DMAC2, DMKN, DMPK, DMRTC2, DMWD, DPF1, DPRX, DPY19L3, DUXA, ECH1, EGLN2, EHD2, EID2, EID2B, EIF3K, ELSPBP1, EMC10, EML2, EMP3, EPN1, EPS8L1, ERCC1, ERCC2, ERF, ERVV-1, ETFB, ETHE1, ETV2, EXOC3L2, EXOSC5, FAM187B, FBL, FBXO17, FBXO27, FBXO46, FCAR, FCGBP, FCGRT, FFAR1, FFAR2, FFAR3, FIZ1, FKRP, FLT3LG, FOSB, FOXA3, FPR1, FPR2, FPR3, FTL, FUT1, FUT2, FUZ, FXYD1, FXYD3, FXYD5, FXYD7, GALP, GAPDHS, GARIN5A, GARRE1, GEMIN7, GGN, GIPR, GMFG, GP6, GPATCH1, GPI, GPR32, GPR4, GRAMD1A, GRIK5, GRWD1, GSK3A, GYS1, HAMP, HAS1, HAUS5, HCST, HIF3A, HIPK4, HNRNPL, HNRNPUL1, HRC, HSD17B14, HSPB6, HSPBP1, IFNL1, IFNL2, IFNL3, IGFL1, IGFL2, IGFL3, IGFL4, IGFLR1, IGLON5, IGSF23, IL11, IL4I1, INAFM1, IRF2BP1, IRF3, IRGC, IRGQ, ISOC2, ITPKC, IZUMO1, JOSD2, KASH5, KCNA7, KCNC3, KCNJ14, KCNK6, KCNN4, KCTD15, KDELR1, KIR2DL1, KIR2DL2, KIR2DL3, KIR2DL4, KIR2DL5A, KIR2DL5B, KIR2DS1, KIR2DS2, KIR2DS3, KIR2DS4, KIR2DS5, KIR3DL1, KIR3DL2, KIR3DL3, KIR3DS1, KIRREL2, KLC3, KLK1, KLK10, KLK11, KLK12, KLK13, KLK14, KLK15, KLK2, KLK3, KLK4, KLK5, KLK6, KLK7, KLK8, KLK9, KMT5C, KPTN, KRTDAP, LAIR1, LAIR2, LENG1, LENG8, LENG9, LEUTX, LGALS13, LGALS14, LGALS16, LGALS4, LGALS7, LGALS7B, LGI4, LHB, LIG1, LILRA1, LILRA2, LILRA3, LILRA4, LILRA5, LILRA6, LILRB1, LILRB2, LILRB3, LILRB4, LILRB5, LIM2, LIN37, LIN7B, LIPE, LMTK3, LRFN1, LRFN3, LRRC4B, LSM14A, LSR, LTBP4, LYPD3, LYPD4, LYPD5, MAG, MAMSTR, MAP3K10, MAP4K1, MARK4, MBOAT7, MED25, MED29, MEIS3, MIA, MRPS12, MYADM, MYBPC2, MYH14, MYPOP, MZF1, NANOS2, NAPA, NAPSA, NAT14, NCCRP1, NCR1, NDUFA3, NECTIN2, NFKBIB, NFKBID, NKG7, NKPD1, NLRP11, NLRP12, NLRP13, NLRP2, NLRP4, NLRP5, NLRP7, NLRP8, NLRP9, NOP53, NOSIP, NOVA2, NPAS1, NR1H2, NTN5, NUCB1, NUDT19, NUMBL, NUP62, ODAD1, OPA3, OSCAR, OVOL3, PAF1, PAFAH1B3, PDCD2L, PEG3, PEPD, PGLYRP1, PHLDB3, PIH1D1, PIK3R2, PLA2G4C, PLAUR, PLD3, PLEKHA4, PLEKHG2, PNKP, PNMA8A, PNMA8B, POLD1, POLR1G, POP4, POU2F2, PPFIA3, PPM1N, PPP1R12C, PPP1R13L, PPP1R14A, PPP1R15A, PPP1R37, PPP2R1A, PPP5C, PPP6R1, PRDX3, PRKCG, PRKD2, PRMT1, PRODH2, PRPF31, PRR12, PRR19, PRRG2, PRX, PSENEN, PSG1, PSG11, PSG2, PSG3, PSG4, PSG5, PSG6, PSG7, PSG8, PSG9, PSMC4, PSMD8, PTGIR, PTOV1, PTPRH, PVR, QPCTL, RAB4B, RABAC1, RASGRP4, RASIP1, RBM42, RCN3, RDH13, RELB, RFLNB, RFPL4A, RGS9BP, RHPN2, RINL, RPL13A, RPL18, RPL28, RPS11, RPS16, RPS19, RPS5, RPS9, RSPH6A, RTN2, RUVBL2, RYR1, S1PR2, SACK1E, SAE1, SAMD4B, SARS2, SBK2, SBSN, SCGB2B2, SCN1B, SDHAF1, SELENOV, SELENOW, SERTAD1, SERTAD3, SHANK1, SHISA7, SHKBP1, SIGLEC10, SIGLEC11, SIGLEC12, SIGLEC16, SIGLEC5, SIGLEC6, SIGLEC7, SIGLEC8, SIGLEC9, SIGLECL1, SIPA1L3, SIRT2, SIX5, SLC17A7, SLC1A5, SLC27A5, SLC6A16, SLC7A10, SLC7A9, SLC8A2, SMG9, SNRNP70, SNRPA, SNRPD2, SPACA4, SPACA6, SPHK2, SPIB, SPINT2, SPRED3, SPTBN4, STRN4, SULT2A1, SULT2B1, SUPT5H, SYCN, SYMPK, SYNGR4, SYT3, TARM1, TBC1D17, TBCB, TDRD12, TEAD2, TEX101, TFPT, TGFB1, THAP8, TIMM50, TMC4, TMEM143, TMEM145, TMEM147, TMEM150B, TMEM160, TMEM190, TMEM238, TMEM86B, TMEM91, TNNI3, TNNT1, TOMM40, TPRX1, TPRX2, TRAPPC6A, TRIM28, TRPM4, TSEN34, TSHZ3, TSKS, TSLIG3C, TTC9B, TTYH1, TULP2, TYROBP, U2AF1L4, U2AF2, UBE2M, UBE2S, UPK1A, USF2, USP29, VASP, VN1R1, VN1R2, VN1R4, VRK3, VSIG10L, VSTM1, WDR62, WDR87, WDR88, WTIP, XRCC1, YIF1B, ZBTB32, ZBTB45, ZFP14, ZFP28, ZFP30, ZFP36, ZFP82, ZIK1, ZIM2, ZIM3, ZNF112, ZNF114, ZNF132, ZNF134, ZNF135, ZNF136, ZNF146, ZNF154, ZNF155, ZNF160, ZNF17, ZNF175, ZNF180, ZNF181, ZNF211, ZNF221, ZNF222, ZNF223, ZNF224, ZNF225, ZNF226, ZNF227, ZNF229, ZNF230, ZNF233, ZNF234, ZNF235, ZNF256, ZNF260, ZNF264, ZNF274, ZNF28, ZNF283, ZNF284, ZNF285, ZNF296, ZNF30, ZNF304, ZNF320, ZNF324, ZNF324B, ZNF329, ZNF331, ZNF345, ZNF347, ZNF350, ZNF382, ZNF383, ZNF404, ZNF415, ZNF416, ZNF417, ZNF418, ZNF419, ZNF420, ZNF428, ZNF432, ZNF444, ZNF446, ZNF45, ZNF460, ZNF461, ZNF468, ZNF470, ZNF471, ZNF473, ZNF480, ZNF497, ZNF507, ZNF524, ZNF525, ZNF526, ZNF527, ZNF528, ZNF529, ZNF530, ZNF534, ZNF536, ZNF540, ZNF541, ZNF543, ZNF544, ZNF546, ZNF547, ZNF548, ZNF549, ZNF550, ZNF551, ZNF552, ZNF565, ZNF566, ZNF567, ZNF568, ZNF569, ZNF570, ZNF571, ZNF573, ZNF574, ZNF575, ZNF576, ZNF577, ZNF578, ZNF579, ZNF580, ZNF581, ZNF582, ZNF583, ZNF584, ZNF585A, ZNF585B, ZNF586, ZNF587, ZNF599, ZNF600, ZNF606, ZNF607, ZNF610, ZNF611, ZNF613, ZNF614, ZNF615, ZNF616, ZNF628, ZNF649, ZNF665, ZNF667, ZNF671, ZNF677, ZNF701, ZNF71, ZNF749, ZNF761, ZNF765, ZNF766, ZNF772, ZNF773, ZNF776, ZNF780A, ZNF780B, ZNF784, ZNF787, ZNF790, ZNF792, ZNF793, ZNF8, ZNF805, ZNF808, ZNF813, ZNF814, ZNF816, ZNF829, ZNF83, ZNF835, ZNF836, ZNF837, ZNF841, ZNF845, ZNF850, ZNF875, ZNF880, ZNF888, ZSCAN1, ZSCAN18, ZSCAN22, ZSCAN4, ZSCAN5A, ZSCAN5B, ZSCAN5C, ZSWIM9

Column: MSB-16-e9701-s003.xlsx-CF_modifiers-Unnamed_10
Caption: reported CF genetic modifiers of the lung phenotype we collected from the literature (Dataset **EV2**)  Dataset EV2  Click here for additional data file
Genes (14): ACTN4, CBLC, CCDC97, CEACAM5, EPS8L1, FOXA3, GIPR, HNRNPL, KLK1, LGALS4, MYH14, PTPRH, SACK1E, TMC4

Column: MSB-16-e9701-s003.xlsx-CF_modifiers-Unnamed_13
Caption: reported CF genetic modifiers of the lung phenotype we collected from the literature (Dataset **EV2**)  Dataset EV2  Click here for additional data file
Genes (8): ACTN4, CBLC, CEACAM5, EPS8L1, HNRNPL, KLK1, LGALS4, PTPRH
